Paper: PMC3401912
Gene lists read by software from the paper's tables and supplementary files (Rummagene). Names were converted to human gene symbols, whatever the organism studied; row order is not kept.

Column: v1.xml-Table_2-Gene
Genes (16): ALDOA, BNIP3, CA12, CCND1, DLL4, EPO, HK1, HK2, IL6, LDHA, PGK1, PLIN2, POU5F1, SCGB3A1, SLC2A1, VEGFA
